Paper: PMC8816380
Source: Rummagene, which extracts columns of genes from supplementary tables. Genes are given as human symbols even where the study used another organism, and not in the table's order.

Column: elife-70207-supp5.xlsx-c_IPA_USR_340_DEGs-Upstream_Regulator
Caption: 5e and f; additional images are shown in Figure 5—figure supplement 1. RNA-Seq analysis (**Supplementary file 5a and b**)  RNA-Seq of chikungunya virus (CHIKV)-infected mice treated with MitoTEMPO.Datasets for RNA-Seq and Ingenuity Pathway Analysis (IPA) of mice feet day 6 post infection; 6J + MitoTEMPO + CHIKV vs. 6J + PBS + CHIKV
Genes (606): EXT1, JUNB, RETNLB, SRC, FGF5, IL32, TWIST1, LGR5, MAP3K5, TRIB1, SPTLC2, EGF, TXNDC5, STAT6, THRA, PIK3CA, IL15, PSMB11, ADORA2A, PARP9, ITGB6, FES, FOXO1, SP1, PLAUR, PPARA, PPARGC1A, OGA, HRAS, PTPN9, SEMA7A, MIF, KRAS, HNF4A, NPS, SPDEF, CCL18, KDM1A, ADCYAP1, GPS2, LGALS1, ANGPTL8, RXRB, MYOD1, F10, PTH, CIDEB, TNFRSF9, CDON, ORMDL3, CYP27A1, NFKB1, LAMC2, SOCS6, LOXL1, ANPEP, NRIP1, PLAU, TMBIM1, TET2, BSCL2, CNOT3, SMC3, SUCNR1, STAT1, TCF7L2, TCL1A, AMOTL1, PTGR2, GPRC6A, SLC13A1, GPR34, BHLHE40, RAPGEF3, NHLH2, LEPR, SELENOS, RAC1, TERF2IP, RLN2, CD86, STS, PTN, NR0B2, FYB1, BCL2L11, CXCL8, ENG, S100A8, ID2, TCF7, IGFBP2, CYP2E1, FGF8, TET3, LCP2, HRH3, LRP1, MAP2K1, UHRF2, DGAT2, C9orf72, LMNB1, IRS1, RETSAT, TBX4, CSF2RB, SCGB1A1, HSPA4, SHC1, GPER1, FANCC, RND3, ERBB4, IL20, ABCB4, EPO, TGFB3, CR1L, BMP7, WNT3A, HOXA9, CEBPA, GNA15, PIK3CG, JUND, LAMTOR1, TYROBP, CLEC4G, THY1, IFI6, PPARG, NPAS3, HTT, IKZF1, ESRP2, SMAD4, ID1, RAD21, CCN2, DNMT3A, HMOX1, IL10RA, JAK2, LMO2, RET, CTNNB1, DYSF, JUN, GHRL, PRMT5, RORC, KDR, PTGS1, PSMD14, SPOCK1, TEAD3, HEYL, STAT5A, UPF2, XDH, PHB1, LAPTM4B, MAP3K8, PLCG2, RARA, CEBPB, IRF4, PNPLA2, PCYT2, ELANE, TEAD4, FOXO3, SRF, TP73, ACACA, TINCR, BID, THRB, IGF2, MYO1C, TFE3, MTA3, AKR1B1, ATP2B2, CDC42BPB, FBN1, ATP2A2, SPARC, HDAC3, CERS4, CTF1, DEF6, C5, NR3C2, VSIR, APOA1, STAT3, CCL21, CHUK, RXRA, FA2H, NFATC2, FHL2, DPP4, RBFOX1, SFTPA1, IL6, AMD1, ASB9, IKBKG, PML, TGFB1, MYOZ2, AGO3, ACTB, SLC3A2, GPAM, TIMP3, ESRRA, IL2, CD28, CSF2, COLQ, PCYT1A, S100A1, IL3, GPNMB, LTB4R2, PDLIM2, APP, CALCA, IL33R, S100A12, ERRFI1, ZC3H12A, CPT1B, CSF1, LSS, RHO, ITGAM, PRKCD, IRF8, MBOAT7, RBP4, LEP, IL18, FLCN, PIK3C3, IFNG, IL21, AMOT, MAPT, GDF2, HSD11B2, IL13RA2, SULF2, BGLAP, ITGA11, NR5A2, POR, HDGF, VEGFA, USP22, FGF10, SREBF1, DNMT3B, CBFB, ANXA1, PITX2, CNPY3, ACSL3, BTBD7, PIK3R5, HUS1, PPM1B, KDM3A, FFAR3, CAVIN1, AGT, INSR, TGFB2, TSKU, COL18A1, DCN, AKT2, IKBKB, HOXD3, CCN1, MYF6, SIRT1, NFAT5, LDLR, HNF1B, ITK, HEY1, MAPK8, EXOC7, AHR, ZBTB7B, FCER1A, MAFB, JPH2, IL13, NR4A1, YBX1, CLEC1B, INS, ELN, HTR2B, SOX4, GDF9, GABARAP, CSF2RA, PRL, CCL2, ANGPT2, TNNC1, TEAD1, KITLG, FOXP3, ANGPTL3, ALB, PPARGC1B, FOS, IGF1R, F3, FZD8, NFE2L2, GABARAPL1, NRP1, BIRC5, MEF2C, NOX4, PLA2G2D, AGPAT2, C1QA, SNAI1, ACACB, SYK, PLAGL1, ILF3, NR4A3, ZBTB16, IFRD1, FGF1, GSDMB, BDNF, PSEN1, GSC, LRPAP1, FBLN5, LPIN1, PAGR1, MAPK1, SOAT1, SFTPD, ENPP7, HOXA7, SOD1, HNRNPH1, ITGB1, B4GALNT1, PLK1, B2M, SERPINE1, ENPP2, FGF2, FST, ESR1, NR1H2, DSCAM, IL33, NPR1, PRKAG3, PRDM1, HIF1A, CD5, LGR4, CCN3, IL27, PPP3R1, ELOVL3, ETS1, GATA1, TARDBP, IL11, WNT5A, TBX3, CABIN1, HNRNPK, EDNRA, ELMO1, EDN1, FGF7, THBS1, INPP5K, NR1H3, FTMT, CEBPD, HPGDS, DICER1, MED16, CD3E, EPHB4, FCGR1A, IRAK3, VEGFB, C3, EP300, IL15RA, IL6R, EHMT1, ERBB2, SMARCA2, SMAD3, SCUBE3, PROK1, TP53, TIMP2, LYPD6, S100A14, NOTCH1, POU5F1, TREM2, LEF1, APOE, SURF4, ARID1A, NQO1, S100A9, KL, BAX, SMAD7, PLIN1, IL4, PLIN2, GJC1, CCN5, IL7, CFP, NOS2, FOXO4, CD40, HSD11B1, CLCN3, TNFSF11, LILRB1, SMARCA5, CAMP, ST8SIA1, MLXIPL, DDX20, LRP1B, SMARCA4, TPH1, MTA1, AGO4, PARPBP, IL1B, TGM2, ITGA5, AR, PURA, FN1, DMD, QKI, BDKRB1, WT1, PIK3CD, LGALS3, IGF1, TCF3, MSC, MYO9B, MSTN, RRM1, GATA2, MYOG, MOG, CMYA5, ADCY3, TSC1, MMP9, IGF2BP3, ACSS2, CNTF, CD2AP, AQP11, TFEB, DES, FOLR1, MAPK14, ZBTB10, CKAP4, COL4A3, PIK3R6, SCGB3A2, ESR2, CCR1, NR1H4, ITIH1, LAMA2, SMARCB1, IL11RA, FRMD6, SPI1, NKX2-1, GATA4, CREBBP, TFRC, LMNA, IDH1, ITGAD, LASP1NB, MED13, STK40, MARK4, HOXA10, CTSG, DMP1, GBX2, STAT4, BSG, PTBP1, RCAN2, NREP, FBXO46, WWC1, GABARAPL2, BDKRB2, PPARD, KIT, USF1, NCOR2, DERL1, CCL1, SREBF2, FAS, RGS4, MLX, STAT5B, HRG, ALKBH5, CYB561A3, CERS3, CD44, MXD1, BAHCC1, RUNX3, RCE1, TAF4, TWIST2, IL1A, CERS5, RNF43, EBI3, DIO3, TNF, NPC1, ERBB3, TRAF3IP2, TSC2, LPL, IRF6, CCR2, ATG7, LDB1, NR3C1, JAK1, CSF3, RGS2, LIPE, OLR1, FASN, PLAG1, SLC22A5, INSIG1, KLF2, REN, FGF19, BCL2, CFB, PSEN2, CIITA, RGS10, ADIPOQ, NFKB2, TFAP2C, NOS3, FKBP5, ZEB1, ADAM12, NPC2, GLCCI1, APOM, OXT, IL10, RORA, CHRNA7, GTF2H2, SAFB, ZBTB32, PSG1, PTEN, TGFBR2

Column: elife-70207-supp5.xlsx-d_cytokine_USRs-Upstream_Regulator
Genes (24): IL2, IL10, EDN1, IL7, IL18, WNT5A, IL27, PRL, IL33, TNFSF11, WNT3A, IL13, IL3, CSF1, TNF, EBI3, CSF3, IL4, CSF2, IFNG, C5, IL6, IL21, CXCL8

Column: elife-70207-supp4.xlsx-c_IPA_USRs_for_291_DEGs-Upstream_Regulator
Caption: 6 feet from 6N∆Nnt8-12 + CHIKV vs. 6N + CHIKV were compared using RNA-Seq (**Supplementary file 4a and b**)  RNA-Seq for 6NNnt∆8-12+ chikungunya virus (CHIKV) vs. 6N + CHIKV.Datasets for RNA-Seq and Ingenuity Pathway Analysis (IPA) of mice feet day 6 post infection; 6NNnt∆8-12+ CHIKV vs. 6N + CHIKV
Genes (544): KAT2A, IL4, ANXA6, CIP2A, MRTFB, FASN, SFN, POR, PLCG2, TFRC, STAT3, IL2, PLA2G2F, DMP1, ARID5B, GCLC, SMAD1, SERTAD1, DYSF, APP, TIMELESS, RAPGEF3, KDM8, ID3, VEGFA, APEX1, SMTNL1, DKK1, ASPN, GNAQ, CARM1, MTOR, NFATC1, IL11, GATA1, ABL1, CTSG, CD28, ASB9, LAMA2, DUSP9, AKT1, PDCD10, TRIM72, SETD3, SMAD7, FOXA2, PKIA, LUC7L3, BNIP3L, SIRT6, AMELX, EZH2, SRSF1, IFNG, MAPK8, TGFA, MMP9, TWIST1, MAPK9, ATF4, PEX14, CYP1B1, TCF3, PKNOX2, NGF, ESR1, NCR2, RIPPLY2, HIC1, FOXC2, GBP1, TCL1A, NFATC2IP, RYR1, VDR, MS4A1, NANOG, MYOC, E4F1, INSR, PPIP5K1, TBPL1, BCL2, RPRD1A, SMARCA4, NKX3-2, OTUB2, DIRAS3, MSX1, AHR, NF1, EXOC5, BMPER, HMGB2, ARID1A, PIK3CG, TNF, ADRB3, PROK1, PLAG1, FOS, HGF, TAF1C, LARP1, MAP2K4, LIPE, TGFB1, SIGLEC7, EPCAM, EEF1D, LMO2, ZNF282, GHSR, ANKRD13C, BMPR2, SMAD3, CREB3L3, CD3E, LTBP1, SOX2, ORAI1, LPXN, MAPK1, RPSA, RGS2, GABARAPL2, IL1B, ASB13, GPNMB, MAX, GLI2, LIN7B, LRP1, CEBPB, MARCKS, DNAJB1, LIN7A, SOX5, HOXA13, GNA13, IL10, ANKH, CST3, PLIN5, INHA, NCOA2, DCSTAMP, ARHGDIB, CALCA, CSNK1E, GATAD2A, TRAT1, GPER1, MAPK7, NFIA, CBR1, CBL, MAP3K12, ITGA1, HSPG2, ANGPT2, CYP1A2, MTM1, TRIB3, VTN, PPARG, RXFP1, NTN1, IRF2, RCAN1, KLF4, CCR1, TXNDC5, MCOLN1, MYH11, SFRP1, IGF1R, ATP5IF1, GGT7, STAT6, THEM4, PROM1, EED, MYCN, CD47, OSTM1, EBI3, SGCG, SNCA, IL6, TFEB, PPARGC1A, SLA, CLDN6, SNAI1, STXBP4, GTF2H2, EPHB1, IL5, TEAD4, LAMC1, PTHLH, CD247, MNT, KRT5, ZNF350, YAP1, C1QL3, TAF4, TINCR, HSPBP1, ATIC, USF1, DCC, ATG7, SIN3A, NFASC, NPSR1, PIK3R1, PTGER4, KLF3, THRB, GRB2, ASXL2, TNFSF10, PML, OGA, LPAR5, SUZ12, CSF3, MYC, WNT10B, IRAK3, ESR2, NDUFAF3, EGFR, OXT, SH3GLB2, BMP6, SIRT1, PAX1, RPTOR, BCO2, WNT5A, ZBTB7B, CHMP4C, TPPP3, ALDH1A1, MRTFA, RICTOR, CDK10, IL22, GCG, BCR, HSD17B4, ITGB2, B2M, SIN3B, LTA, USP18, VRK2, BACH1, FYN, NOTCH1, UBE2K, PRKAG3, EP300, BMPR1B, SNAI2, CREM, BCO1, ERC1, GABARAPL1, TLR2, TMEM119, YTHDF2, PPP3CB, ARRDC3, TP63, PKD1, TFAP4, PPP1R13L, LIMD1, CLPP, NKX2-3, ROCK2, CA4, NR4A2, WWP1, CRY2, CHRNA7, VCL, PDGFRA, NFATC4, GSN, ELK1, RDH5, FLT1, MYL11, PDGFD, NPY, WNT3, PTCH1, NEK6, POLG, IL17F, FTMT, ATF6B, SSPN, GLIPR2, CHUK, PFKFB2, SOX1, NPC1, EGR1, PLA2G2A, PRC1, CASR, ERBB2, S1PR3, NPC2, GNA15, ELAVL1, CLN3, SPP1, BCOR, DOCK5, CGA, FANCD2, IKBKG, PPARD, MED1, APC, MST1, IPMK, ESRRG, STEAP4, AZGP1, RBM24, MKNK1, MYOZ2, STAT4, NUPR1, TSPAN33, MET, MSTN, VPS33B, SOX12, TGFBI, SOX6, ZFYVE9, CPT1B, SOX9, RBBP5, CTNNB1, RHOA, ACOX1, EIF3H, CST5, MYH9, WNT5B, HCAR2, CDC42BPB, STAM, POU2F1, STK38L, DMD, ZNF219, HBP1, GABARAP, NFATC3, PYCARD, BMP7, SNF8, SREBF1, ID2, WNT6, BMP4, FN1, CHRNA5, SMARCD3, SLA2, CDK19, PNPLA2, POU3F4, FAAH, TCF12, IREB2, SMAD6, ELF3, CDKN1A, PURB, LDB1, BID, SETBP1, SIX4, IK, CCN5, ZNF746, IL17A, IKBKB, NFKBIA, NME1, LRPAP1, GLI1, ADGRL2, NIPBL, PPARGC1B, PPRC1, SIT1, IRF6, TMEM178A, EGF, RAC1, CUL3, SELENOH, PTH, LRP6, IL13, UBAP1, HBEGF, TCF7L2, RELA, PRKCD, MYOG, NOS1, NR1H4, UPF2, IL3, MARK2, H1-1, OVOL1, CBFA2T3, TRIM63, TAT, MAPK14, INS, CRYAB, PKP2, CSF1, STK40, SNAPC5, GNA14, SPI1, PLA2G6, HNRNPAB, PPP3CA, BMP2, SGPP1, MGP, LONP1, RAG1, IRS1, EDN2, NR0B2, ATP6AP2, ESRRA, NR4A1, TFF1, HOXD3, KLF15, HDAC2, PGR, PAX5, PRL, CDK9, NCOR2, EIF4G2, BAG2, KCNN4, ITIH5, DSC2, BAG1, IDH1, ERN1, CTSB, FZD4, UCP1, CREBBP, SH3BP2, FNDC3B, GHRL, KDR, GFUS, CARHSP1, FOXA1, S1PR2, BIRC5, NFKB1, KCNE3, GRN, UBE2W, TGFBR1, GNL3L, LRRC17, SIGLEC9, NAA15, CEBPA, HDAC1, TP53, NCOA4, LDLR, ALOX15B, ELOVL5, B4GALNT2, SCARB1, DNAJA2, PLA2R1, FRZB, ACTC1, ARHGEF12, SGCA, FGF2, PDGFB, ITPR3, TBP, PRKD1, SP1, NRP1, AZIN1, NFYB, KCNJ10, POU5F1, USP19, GDF11, GUSB, MLXIPL, HRAS, GGN, PPP1R18, CRY1, TEAD1, KIF3A, NR3C1, OSTF1, PRKCB, EFNA5, CREB1, PTEN, SP3, MAP3K14, PRKCA, GSTO1

Column: elife-70207-supp4.xlsx-d_z_score_cytokine_USRs-Upstream_Regulator
Genes (14): IL22, IL1B, IL13, IL17A, WNT5A, IL4, IFNG, CSF3, IL3, IL6, TNF, IL10, IL2, SPP1

Column: elife-70207-supp2.xlsx-d_IPA_USRs_of_1073_DEGs-Upstream_Regulator
Caption: from CHIKV-infected Gzma-/- mice vs. 6J mice (NCBI BioProject PRJNA664644; full gene list in **Supplementary file 2a**)  RNA-Seq of Gzma-/-+ chikungunya virus (CHIKV) vs. 6J + CHIKV and 6J + CHIKV vs. 6J mock infection.Datasets for RNA-Seq and Ingenuity Pathway Analysis (IPA) of mice feet day 6 post infection from CHIKV-infected Gzma-/- mice vs. CHIKV-infected 6J mice and of mice feet day 7 post infection from 6J + CHIKV vs. 6J mock infection
Genes (870): GAS7, ZNF496, SIRT6, PHF2, POSTN, EGF, APOE, MGP, ABCB4, TGFB2, TRIM72, PDGFRA, ANGPT2, IL13, TEAD3, FOXO3, MYC, GNA14, IKBKG, CTF1, DNAH8, PRDM1, PTPN23, CCN5, ROCK2, HOXD3, CD209, SLC17A6, FOXA1, NPPC, CUL3, SIM2, SOX5, CA4, AMOTL1, TNFRSF14, SMARCA4, RXRB, BNIP3L, MZF1, S1PR2, CEBPG, TP63, GNB2, EGFR, SHH, SDCBP, CR1L, SOX7, STAT6, ARL6IP5, EFNA5, FOXF1, BMP2, TGFBR1, FGF16, LMO2, VCAN, NTRK2, CAMP, PROKR1, CAV1, MEF2A, ATN1, DNAJB6, LATS2, EDN1, KDM6B, ABL2, CDH3, F2RL1, BIRC5, PPIP5K1, TFAP2C, TNFAIP6, CCR2, SMAD1, TGFA, EIF3E, NAE1, NSUN6, IL22, FGF13, EOMES, LIPE, PPARGC1A, BACH2, EGLN1, SPOCK1, PPIA, MMP9, AKT1, PPARG, MSX1, TCF7, FGF3, RIF1, TEAD4, HNRNPR, ROR1, GLIPR2, DSP, HSPA9, HSPG2, SECISBP2, KLF1, AMOT, IGF1, CKAP4, RXRG, HRH3, CAVIN2, GBP2, GNA12, CD44, ASGR1, DDX1, GLIS2, MED4, CCND1, NOS3, NKX2-3, DDR1, TIMP4, OCLN, JAG1, DCC, ITIH5, NUDT21, MAD2L2, PBX3, IL5, NFAT5, RAF1, HMGCR, SCGB1A1, CST5, GSN, SETD2, RNF31, OSTM1, HOXD10, ABLIM3, KLF17, NELFB, NPR1, CIP2A, LMNA, FSHB, CEBPD, IPMK, EGR1, CXCL12, NFYB, ACKR3, PRKCD, DEF6, MBTD1, MEF2D, BCL11A, EFNA1, SERPINH1, RARG, FAS, HAS2, FLT4, GLI1, ZFP57, PTGES, IL1B, APLN, GSTP1, LPIN1, ELAVL1, CAMK2D, HNF1B, HOXC8, NFATC4, MSC, TFE3, KCNE3, HCN1, TP53, WNT3A, DCN, FLNA, MBTPS1, FZD8, FOXC2, FGFR4, CCN3, NTSR1, TMPRSS2, ZBTB16, ARHGAP31, CREBBP, IL4, SKIL, IL2, PAM, ICMT, CDH2, SRD5A1, ID4, PIK3R1, WNT5B, VDR, NKX2-1, FN1, DNMT3A, GATA4, TERF2IP, ITGB5, HIF1A, GATA2, SPP1, IL1A, CALR, SERPINE2, F2, SULT1E1, FOXP2, ZEB1, ESR2, TCF3, CDKN2A, KDM1A, EIF4EBP1, VCL, HEXIM1, RXFP1, KLF2, HDAC1, XDH, TENM1, SSTR2, ALOX12, SOX9, GNA15, PKD1, OGA, RARA, AGT, SPDEF, PPP1CA, EHF, TGFB1, TTPA, WWTR1, ETV5, THBS4, RBM39, HSD11B2, DICER1, GATA3, ELK1, AXL, NEUROG1, PKP2, NOTCH4, TCL1A, PTGS1, TIMP3, ATF4, NR3C1, HNRNPAB, EEF2, CYP4A11, PBRM1, KRT15, EZH2, MED28, ID3, IGF2BP1, MDM2, EFNA3, ATOX1, FOXP4, MBNL2, GIT1, DLL4, IHH, HTR2A, FOS, ARNT, ITGA1, SP3, PBX2, RAPGEF4, KCNN4, EFNA4, RGCC, SMO, ADAM12, DDIT3, IDH2, RUNX1, TCF7L2, CORT, SOX10, PRKAA2, HOXB8, GRB2, ZNF217, NET1, INHBA, PRMT1, THY1, ACSL6, SOCS6, CBL, CCAR1, KMT2D, NLRP9, IL20, GLI2, CCN1, SOX4, VIPAS39, ELF2, CSF3, JUND, CD38, ERBB4, ZEB2, RXRA, FBN1, ETV2, GRHL2, AMELX, TAF4B, OSTF1, IRF6, PER2, PRKD3, TMSB4X, MUC4, PAX9, FECH, MDK, KITLG, OPCML, RIPK4, SMARCA5, BSN, NPC1, RBPJ, NR4A1, RUNX3, ANXA1, FOXA2, PTN, TMEM139, LMNB1, LTBR, SCUBE3, CDKN1A, LEP, SMAD3, WLS, PRR13, CMA1, NREP, WNK3, TCF21, PIAS3, GPER1, ATG7, JAK2, SERPINF1, PTEN, TP53INP1, HDAC3, CHADL, LASP1, BTBD7, TXLNG, RAB23, VGLL3, HHEX, P2RX4, VAMP8, PROC, IGFBP4, TAF4, SULF2, ESRRA, TAC4, DCSTAMP, ACTA2, ID2, HDAC2, AMOTL2, SOX2, FOSL1, S100A14, MED16, SNAI1, IL7, TAS1R3, UHMK1, FSIP1, ZFPM1, HNF4A, LGALS1, AR, ITGA11, LPAR1, FOXO4, PTH, EED, TFAP4, TSHZ3, NFIA, SFRP2, STAT5A, HOXC9, TEAD1, XPC, LPXN, KLF11, APP, SRGN, EP300, DKK1, MTA3, KDM3B, NRAS, LEF1, AMELY, CD28, TCF4, CXCR4, INSR, H1-6, INS, SMAD4, TMBIM1, ZNF521, RETN, UBP1, SIN3A, HMGA1, NKX2-5, CSNK2A1, CUX1, DPP4, EPAS1, ITGB1, TMPO, PTPN3, PGK1, DGCR8, OPRM1, CX3CL1, IDH1, CHI3L1, FNDC3B, HRAS, RPS4Y1, MAPK7, OXTR, EGR2, PAK4, LLGL2, FOXI1, ST6GALNAC1, SMAD7, ITGB6, PYCARD, CTR9, WWP1, SH3TC2, FRS2, C2CD5, PPM1A, TNF, FOXN2, IL17A, KRAS, NCOA4, ATG12, DLL1, CARF, PDLIM2, WWOX, ADRA1A, RASSF1, WNT7A, AHR, IGFBP5, TUBG1, SND1, PRR5, CCN2, MTF1, KLF6, MARCHF5, PRKAR1A, ID1, ZNF503, HOXA4, MET, FASN, TRAF3IP2, MRPS18B, HGF, NRG1, S100A8, SAV1, ABLIM2, ABLIM1, INHA, FGF8, EFNA2, CLDN1, PTCH1, PNPLA1, LOX, PDGFC, SNAI2, PLA2G10, ITGA9, PRKG1, GUCY1A1, MSTN, CEBPE, ITGB3, H3C6, FUT8, GATA6, CREB3L3, TRIM37, CD47, IL11, SEPHS1, ZMYND10, OSM, CTSS, ANGPT1, ERBB2, FOSL2, SULF1, PLK1, KDM5B, EIF4EBP2, LRP6, SLC39A8, RAC1, CASP3, PPID, SGPP1, BMI1, MAP2K5, COLQ, RHOA, NOTCH1, IGFBP2, ALDH1A2, MYL11, ARHGDIG, THRB, ZNF350, CBX5, FOLR1, CEBPA, IKZF4, PDGFB, ROCK1, ERBIN, S100A4, QRFP, MRTFA, TP73, HOXA10, CASP6, CTNNB1, PAX1, S100A9, ASPN, DSPP, SFRP1, KDM3A, ENG, CCR1, USP50, ADGRF5, CEBPB, CPXM1, HDAC5, MAP3K4, EREG, STAU1, MAPK6, DIAPH3, PCBP2, ADAMTS12, CRABP1, EDNRA, SH3BP2, PPP1R3A, BMP6, FOXM1, PSMB11, SREBF1, TNC, MIA, RCE1, MEF2C, CA9, HMGB2, GAS6, PRCP, PPP1R18, BRD2, PTGER4, F7, NKX3-2, ITCH, SP1, SFN, FGFR1, PPM1B, THBS1, F10, IBSP, SIAH2, VEGFD, PMP22, ZNF423, EFEMP2, SBDS, SAA2, F2R, MAPK1, TET2, SRF, TADA2B, RETNLB, PLCD1, LDLR, ONECUT1, PTH1R, CLEC4G, SPARC, CBFB, AIRE, MTUS1, TMEM119, NPSR1, REN, SENP7, PTK2, GRIN2A, MECOM, IL32, KDM4B, SATB1, ELANE, SHOX2, GDF11, CLDN6, SPINT1, ERBB3, BMP7, SEMA7A, SMAD5, PTHLH, BMP4, IL10RA, ATG9B, KDM2B, BCAN, ERG, LDB1, FGF1, PTAFR, RLIM, IKZF1, PTPN9, ANXA6, TRPS1, IKBKB, SEMA3F, CRY1, CYP11B1, NXF3, LAMC1, GATA1, RUNX2, BCL2, SLC30A9, SOX6, SPTLC2, LRP1, COL9A1, AHRR, ZNF106, PPBP, DDR2, NOSTRIN, TRIB1, RALA, CLOCK, CACNB2, HTT, ERN1, MMP1, FAF1, ADAMTS18, GABBR1, FZD9, DECR1, PTGS2, FGF2, SNW1, JUNB, LAMA2, OGN, MCAM, KLF4, PGR, LILRB1, IRS1, ZC3H8, TWIST2, LATS1, FHL2, SCGB3A2, FOSB, TGFBR2, NEDD4, PPP1R13L, APBB1, KLF3, CGA, RBM24, FMR1, CDH1, ICAM1, HR, PTBP3, MAP2K1, RRM2, PTP4A1, PDLIM7, ARID5B, ADD3, SP7, BRD4, JUN, ITGA5, TNIP1, THSD4, PODXL, EPO, CCL2, IFNB1, SMAD2, NR4A2, CD36, TERT, CTSG, NFKBIA, SMARCC1, CD79A, KRT1, DSG4, TIMP1, VEGFA, FOXC1, TIAL1, POU5F1, HOXA11, EBF1, FHIT, FGFR2, RLN2, TARBP2, ADAM17, LOXL2, MRTFB, CHD4, COL4A3, TNFRSF1A, DBP, CASR, TWIST1, NUPR1, GPSM1, PLAUR, CCL18, ESR1, VIM, MAPK9, HSD17B10, SYVN1, PIK3CA, IGF2, HLX, SPI1, TEAD2, CLDN7, HDAC4, WT1, MSX2, STAT3, PURB, MYB, GNB1, TGFB3, MYOCD, CRH, MYOD1, POU2F1, KRT3, SAA1, CHST11, SMARCB1, HMOX1, DNM2, IFNG, FZD4, SKI, SLC2A12, FGF7, PRKAA1, CHUK, BMPER, IL6, NUP155, RIOX1, NAPB, MAFK, EFEMP1, PRL, PIAS1, ABL1, FGFR3, EFNB2, HDAC10, NOTCH3, NTRK1, MAP2K6, JDP2, FOXO1, PLAG1, GFI1, KRT14, CHRNA5, SIRT1, SMG6, FABP1, WWC1, CUL7, TBX5, TIMELESS, GADD45B, NFKB1, TBX18, RAD21, CNR1, LGALS3, NCSTN, GFUS, ETS1, ELN, PKNOX2, PARVA, NAMPT

Column: elife-70207-supp2.xlsx-e_-z-score_cytokine_USRs-Upstream_Regulator
Genes (27): IL11, IL1B, CRH, IFNG, IL17A, WNT7A, CTF1, IL1A, CXCL12, IL5, PPBP, CX3CL1, CCL2, SPP1, EDN1, IL13, IL6, IL32, TIMP1, NAMPT, PRL, EPO, WNT3A, IL7, OSM, TNF, IL22

Column: elife-70207-supp2.xlsx-h_2201_DEGs_IPA_USR-Upstream_Regulator
Genes (1123): SLC7A2, F10, MST1, TNFAIP2, LEF1, PIM1, IFI16, MRTFA, EGR2, SNCA, ARRB1, LTB4R, TLR6, ADORA3, SMAD6, MMP14, USF1, DGKZ, TRAIP, LCN2, JAK1, GPR132, RPS6KA3, SFRP5, TNFRSF18, LGR4, IL21, MAP3K14, TYROBP, BCL3, EGLN1, POR, PRKAR2B, ETS1, NKX2-3, CYP1B1, NOS3, HOXB4, TRAF3, INSR, APOE, CXCL10, CHD1, IRF9, EDNRA, EIF2AK4, NBEAL2, TLR2, EPHB1, GDF2, CXCL3, EPHX2, ANKRD17, SMARCA4, ITGA1, ZNF106, MTPN, TRAF2, AHR, PLK2, ITGB2, CCR6, F2RL1, FOSB, VLDLR, DHX9, DNMT3A, PRKCZ, KIT, IL11, CXCL12, IL4R, TIGIT, THRA, TNFSF9, PSMB9, NSD2, SATB1, BID, C1QA, PRKCQ, TAP1, IRF5, SMURF1, PTEN, HR, CD4, NFKBIB, LHX1, ELF4, UBA7, HSPG2, SARM1, CRH, ATF3, LDB1, ADM, IL12A, HOXA7, CFB, WWTR1, HDAC3, PTPRC, PRF1, LTB, CNOT7, FOSL1, EBI3, TP53, SMAD1, PRDM1, KLF3, PDE4B, DLL4, S1PR2, ABCG1, GRK2, CD46, LYN, ADA, IRAK1, CEACAM1, DKK2, IL15RA, PLAT, TNFRSF1B, NTN1, ATIC, SLPI, IL33, TRB, STK4, TSC1, CEBPB, HGF, SASH1, CASR, VCAN, IL6R, UCP1, DUSP4, CD44, TNC, TEK, CCR2, PPP2R5C, ANGPT1, CD48, HCAR2, BMP4, IL17F, CEBPE, CREBBP, EBF1, ST8SIA1, ZNF395, HAVCR2, RORA, SERPINA1, TLR1, NGLY1, TSC2, BCL2L1, RBP4, IL10, SLC4A1, TCF12, STAT3, VEGFB, S100A4, IL19, WDTC1, AGTR1, IFNA5, MAPK9, SMAD2, RTKN, VCP, LIF, IL2RA, TNNI3, TYR, C9, AVP, FCER1A, CCL19, GHRL, TBX5, ADGRF5, ICAM1, STING1, CDKN1B, S100A8, GPER1, IL2RG, GATA4, CD200R1, UNC93B1, CHRNA1, GATA3, SEMA7A, VSIR, ICOS, SOX11, IL21R, ZBTB16, TANK, FABP5, MAPK8, TCF4, CD47, ITGAM, CAMK4, RIPK2, STAR, IL4I1, CD180, PARP9, IRF3, KITLG, XRCC6, HLX, IL18R1, RIPK3, IL27RA, FZD9, TLR3, BNIP3L, RUNX3, IL17A, LY96, PDCD1, PLAUR, FOS, JUNB, PIN1, STK11, PROCR, PTPN1, PLA2G4A, HOXA10, FBXO42, IL27, TNFSF4, PF4, ZC3H14, POU2F2, SFTPA1, MAPKAP1, CCL4, HBB, FCER2, DAXX, CGAS, IRF7, NRP1, TSC22D3, SCGB1A1, IL1R1, UNC5B, IFNG, NFKBIE, IFNL2, IFNA8, HOXD10, NPPA, CYP7A1, KAT2B, TFPI2, TGFB2, PIK3CG, GPX1, DCN, PSEN2, LGALS1, PTPN11, RIPK1, RBM5, KDR, VTN, PAX1, GAB1, TACR1, PLIN1, APCS, TLR4, FHL2, TIFA, AGT, PDLIM2, STUB1, SYK, SOX1, TRIM59, IL17RA, CTSZ, CARD9, LRBA, PIK3R1, PAK2, ATG7, LAT2, NFATC1, BAX, UBE2I, WNT5A, RUNX1, PLP1, TYK2, VDR, METTL3, IL31, ANXA1, TNFRSF21, IL13, TRPV4, CXCL2, EHF, PTGER2, ACE2, RDH8, IL37, ATXN3, CSF1R, SFTPD, SQSTM1, TAC1, GAPDH, TRAF3IP2, FOSL2, IFNL3, REG3A, PTK2, VAV3, LEP, PLK4, CD70, MAT1A, CCL3, GATA2, BIRC3, IKZF3, IRF2, IGF1, SHARPIN, CAMP, CD274, FCGR2A, CRP, FABP4, PRKCE, CR1L, TP73, F7, CBLB, CCL5, MAP2K1, MIF, IFNA14, EPHA2, APP, BRCA1, EOMES, VHL, UGCG, PLA2G10, HAVCR1, PTGER4, RUNX2, SPI1, BACH2, PSEN1, CCDC134, KDM2B, HRAS, PLCG2, ICAM5, CLEC7A, GRN, CCL3L3, YWHAQ, BMP10, LEPR, BTNL2, PRKAA2, MAP3K7, TBX3, CBFB, NCR3, SPHK1, SOD1, KDM6B, CHD4, TNK1, CTSB, EIF4E, ZNF148, FOXO4, FCGR2B, ALOX5, TNFRSF17, GPS2, ALB, LTBP1, BCL10, BRD4, PNPT1, GRB2, AIM2, FASLG, PPARD, GLIS2, ACTL6A, IFNAR1, TNFSF13B, CAT, TBK1, TIRAP, ISG15, PPARA, NCF1, ENTPD1, CSF1, REST, IL4, BGN, FCGR1A, PDK2, LIPE, IRF8, HOXA3, ECSIT, FOXO1, HNRNPU, PDCD1LG2, SCD, NCOA1, IL7R, RNASE1, RBP3, PLA2G6, APOH, ARRB2, HIF1A, ADORA2A, CLCN5, HRH3, GAB2, ZC3H12A, IRF1, IL12B, CD2, ADIPOQ, PRKCA, TGM2, ANGPT2, REN, LCK, TRIM24, CARM1, MEF2C, IFNA7, HMGB1, CD14, IL25, IL36A, ALOX15, PTGES, TLR8, SELPLG, P2RX7, PRDX1, CCL2, HHEX, CREB1, PTX3, RNASEL, CLEC12A, ELAVL1, IL9, CASP3, ITGA5, EZH2, BTK, INHBB, RXRA, GNAI2, MDM2, RARB, CD86, TUG1, INSIG1, KRAS, ZFP36, TIPE2, MAP3K8, ITGAL, NFIL3, C5, KCNA3, C5AR1, ACVR2A, TICAM1, FOXO3, WNT3A, SUMO2, TAC4, NGF, IFNA17, ELK1, TLR9, USP18, SCARB1, MMP9, LBP, JAK3, PRKCB, EIF2AK3, JAG2, MAPK1, RPL22, CREM, NR5A2, APLN, TLR5, MAP2K4, IL15, MSC, OGG1, MEX3A, TWIST1, ITIH1, IFNW1, B4GALT6, FAS, PTPN22, ASAH1, FTH1, DLX3, TNFRSF9, FN1, NOTCH1, TNFRSF1A, PTPRE, MUC1, RPSA, RGS10, VIP, IFNA6, ACOX1, CHUK, AHI1, MSR1, COL18A1, ADIPOR1, CYBB, ACAN, CCN1, NOD2, NPC2, OSM, GATA1, NFKB1, ADCYAP1, FFAR3, ACVRL1, GSK3A, KLRD1, ADORA2B, IRF4, STS, PAF1, ZBTB32, LDLR, MAP3K1, XIAP, KRT17, MAFB, RNASE2, ADRB3, KLF6, BIRC2, RAC1, CARD11, PYCARD, CXCL8, USF2, ZNF281, CSF2, NLRP12, CD5, MAVS, NLRX1, LILRB4, AKT1, SOX2, TRIM8, EIF4EBP2, ADORA1, TNFRSF6B, AEBP1, NR1H3, NFATC3, PARP14, IFT57, SUMO1, DIO2, NCSTN, BCL11B, PRNP, MAPKAPK2, CEBPA, NT5E, TCIRG1, HTT, PML, UCN, HSPB2, HMGA1, IL12RB2, HLA-G, FGF1, SOCS3, ABCC1, LAT, AGER, CYP2E1, DOCK8, ATF2, SELP, CXCR3, LPL, CCR5, ARID3B, CLEC4E, KL, TCF3, HNRNPK, ARNT2, HDAC6, ETV4, MYT1, IL1RN, PAEP, PIM2, IL33R, HSD11B1, PPT1, NPC1, MYC, TF, RAP1B, TNFAIP3, TFDP1, SIRPA, EPO, NFKBIZ, SP110, SLC16A3, STAT4, KLRB1, CDC42, IKBKE, ING1, IFNL1, TSLP, TNFSF11, C3AR1, CD83, HDAC1, IGF2, CFLAR, TAL1, GSK3B, MTOR, TGFBR2, PIAS4, AIRE, PIM3, CASP8, HSP90B1, PAX5, PLAU, IL22, TLR7, TAB1, IPMK, MAP2K3, IKBKB, S100A9, PRKCD, IL2, BMP7, KLF11, ULBP1, TET3, GPNMB, PTPN6, HMOX1, IL1A, NFATC2, PIK3C3, IKZF2, OPA1, TET2, ROCK2, SPP1, SP3, DEPTOR, MAS1, RAF1, SMAD4, TREM2, SAA1, TREM1, GIP, METRNL, S1PR3, ACKR2, SS18, PRDM16, TXK, COL1A1, PON1, CLEC1B, TAPBP, TGFB1, CBX5, NGFR, RETN, CD247, ARHGAP21, ITGB1, NLRP3, HRH2, FEM1A, CCR1, FOXP3, TSPO, LGALS9, PLA2G2D, PGF, CASP1, PPARG, RELA, LTF, P2RY2, CBFA2T3, LMO2, PIKFYVE, TRADD, TCL1A, PIMREG, IRAK3, CTSS, IL32, IL13RA2, SOX7, CLEC4G, POMC, NR1H4, STAT5B, PRL, TNFSF12, FCER1G, VEGFC, CBL, CFTR, BCL2L11, IL3, NLRC5, RIGI, PARP1, MAP2K6, SAMSN1, NR3C1, IFNK, EGF, PSMB8, IGFBP3, GLI2, NHLH2, RGS1, RPS6KA4, FSTL1, ORMDL3, IL7, SEMA4D, CD19, JAK2, GFI1, COPS5, SIRT2, SIGIRR, RNF216, CD80, IFIT2, FGFR2, ID3, BCL6, TFEB, GPR84, SP1, C5AR2, TRIM21, WLS, IL11RA, PTPRJ, B2M, XCL1, IRF6, CSF2RA, NOS2, TNFSF14, NFKBIA, CSF3, SIM1, CITED2, SPRY1, CD38, CD200, PTGIR, DUSP5, THBS4, TRAF5, CD28, CTLA4, MARK2, TNFRSF25, EDN1, IFNE, PTGDR, THPO, LRP1, MSX2, STAT5A, EPAS1, PRKAA1, DNMT3B, ADAM15, CSF2RB, NR0B2, CX3CL1, NCR2, RHO, IFNA4, PIK3R2, GNAI3, CD69, RPTOR, PPP3R1, CHADL, SMAD5, CTSE, MAPK8IP1, TXN, IL18, NCR1, ZEB2, IRAK4, RNF128, GAS6, BSG, MICU1, AIMP1, TERT, CYP27B1, MAF, CD81, DICER1, NR4A2, CIITA, TICAM2, IL16, IL36B, GATA6, DMD, NQO1, TNFRSF8, GJA1, RARA, SMPD1, CXCR2, CEBPD, DNASE2, MERTK, MAP2K7, FOXA2, NCOA2, PSMB10, FOXL2, IKZF1, APOA1, SGPL1, DUSP1, EP300, NCF4, RNF31, CXCL1, RORC, MEOX2, DPP4, SERPINF1, STAP2, CDH11, MGAT5, MBD2, SUMO3, IL6ST, SPIB, STAT2, IFNAR2, GLI3, NR3C2, HDAC11, LAMA5, HSPD1, NR1H2, IFNA2, ABCA4, LTBR, SOAT1, OGA, UCP2, DOK1, PCYT1A, USP22, IL5, CALCA, EGFR, MET, C3, ODC1, SIRT1, PLCE1, FLT3LG, MAPK14, SMAD3, RC3H1, ELANE, PPARGC1A, TNFSF18, OSCAR, IL24, LPA, MBP, BMPR2, FYB1, VEGFA, ETS2, CHRNA7, ZBTB7A, BECN1, HSP90AA1, STAT1, RPS6KA5, S1PR1, REL, CD40, L2HGDH, SOCS1, ATP8A2, SAMHD1, ATG5, PRKD1, EGR1, SHC1, JUN, PSMB11, VAV1, CCL21, ITK, IL2RB, IL10RA, MMP2, TGFA, FYN, XDH, IFNL4, IL6, P2RY4, UBD, STAT6, PLG, IFNA10, NFKB2, ITGB3, PTGS1, ZFPM1, KLF10, LITAF, C7, TNIP1, SOX4, BCL2, CRKL, GSTK1, MMP8, IFIH1, SLC6A1, NFAT5, ADAM12, RPS6KB1, MYD88, OLR1, HOXA9, HDAC2, IL1RAP, THRB, ZMPSTE24, ZBTB7B, PROC, F2, F3, FADD, ARID5A, CYLD, CCL11, MYB, FLI1, RELB, C6, CD244, IFNA16, IL1B, SAFB, IL23A, IFNB1, TSHZ3, B4GALNT1, RXRB, TNFSF15, SPHK2, ZBP1, KLF4, NKX2-1, ENG, IDO1, NRAS, DMP1, OSMR, CD3E, NODAL, SENP1, PELI1, TFRC, CD1D, CTCF, NDRG1, ABCB4, PPP2CA, RETNLB, SH3RF1, FKBP5, TRIM38, ITGA4, TNF, ADAMTS12, ZAP70, TRAF6, KLF2, F2R, CISH, ID2, DDIT3, EIF4EBP1, EEF1A2, CTSG, CTNNB1, ELF1, POU2AF1, PPIF, ZC3H12C, MYRF, CD36, ABCA1, FEV, IFNGR1, PDE5A, CAV1, MAPK3, JUND, CNTF, LTA, MAP3K5, BCAP31, PTGS2, THOC1, PCSK9, POU5F1, CD5L, CD209, VASP, NOSTRIN, SERPINE2, CORT, TBX21, LECT2, IFNA21, FGF2, SERPINE1, ADCY7, HRG, IKBKG, MOG, CD40LG, LGALS3, INPP5D, TREX1, BAK1, CDKN2A, N4BP1, PDK4, SMARCB1, NR4A1, EIF2AK2, MRTFB, TNFRSF4, HDC, PIK3CD, TNFSF10, VIPR1, EGLN3

Column: elife-70207-supp2.xlsx-i_z_score_cytokine_USRs-Upstream_Regulator
Genes (99): IFNA10, IL36B, IFNA4, PF4, IFNA5, TNFSF10, CXCL8, IFNL1, CXCL10, C5, IL16, IFNB1, IFNA17, IL3, CNTF, CXCL12, IL32, MIF, EPO, TNFSF15, CSF1, CCL2, IL25, IFNA16, SPP1, CD40LG, IFNG, CCL4, CXCL1, LIF, CXCL2, IFNL3, IL1B, CCL19, CCL5, CRH, IFNE, IL23A, TNFSF14, OSM, IL4, IL15, IL17A, TNFSF11, TNF, IFNA6, IFNA14, IL17F, IL13, CCL3L3, IL7, IL10, IL21, IL9, CXCL3, LTA, AIMP1, CSF2, EBI3, IL11, IFNA7, IL19, TNFSF13B, CCL3, IL33, IFNA21, IL2, FLT3LG, IL24, LTB, CCL21, THPO, CSF3, TNFSF9, IL6, WNT5A, IFNA8, TSLP, IL5, IFNA2, IL36A, XCL1, PRL, IFNW1, WNT3A, IFNK, EDN1, IFNL4, IL12A, IL27, TNFSF12, IL18, CX3CL1, CCL11, IL1A, IL22, FASLG, TNFSF4, IL12B

Column: elife-70207-supp6.xlsx-g_IPA_USRs_for_199_DEGs-Upstream_Regulator
Caption: feet removed 6 hr later and analyzed by RNA-Seq. The differentially expressed genes (DEGs) (**Supplementary file 6b**)  RNA-Seq of GzmaS211A vs. 6J mice injected with polyinosinic:polycytidylic acid (poly(I:C)).Datasets for RNA-Seq, Ingenuity Pathway Analysis (IPA), and Cytoscape analyses of mice feet and spleen taken 6 hr after injection with poly(I:C); GzmaS211A vs. 6J
Genes (94): CSF1, NFATC2, TP53, CEBPB, IL10, STAT6, ZBTB20, ERBB2, IL13, IL33, ERBB3, DICER1, EGR2, MYC, OSM, PTEN, CD40, PIK3CG, CLOCK, JUN, NFKB1, IKBKB, IRF7, GATA2, KRAS, SIRT1, IKZF1, TGFB1, ACOX1, CX3CR1, IFNB1, SOCS1, AGT, ID2, PRL, FOS, ID3, INS, CD38, TLR4, TAL1, TLR9, MYD88, ELAVL1, CNTF, CSF2, NR1H3, TICAM1, IL1A, IKBKG, IL10RA, EGF, CHUK, PPARA, NOS2, CSF3, TLR3, THRB, AKT1, TREM1, CEBPA, AR, EIF4E, IL5, STAT4, MAPK14, CREB1, IL17A, TCF3, SMARCA4, TNF, THPO, ATF4, JUNB, IL4, IL1B, HGF, PF4, STAT3, PRDM1, PPARGC1A, LIF, STAT1, TNFSF11, CASR, IL6, IFNG, IL3, DUSP1, RIPK2, TCF7L2, ADCYAP1, VDR, IGF1

Column: elife-70207-supp6.xlsx-g_IPA_USRs_for_199_DEGs-Upstream_Regulator_1
Genes (19): IL3, IL1B, IL13, LIF, IL6, IL33, IL17A, CSF2, CSF3, IL1A, THPO, IL4, IFNG, TNF, TNFSF11, OSM, CSF1, IL5, CNTF

Column: elife-70207-supp6.xlsx-h_Core_enriched_genes-Upstream_Regulator
Genes (128): ID3, PGR, EHF, ETS1, E2F3, IRF2, NFE2L2, ELF3, ARNT2, ECSIT, IRF9, CYLD, NCOA2, GLI3, NFKB1, KLF6, IRF5, JUN, HOXA5, KLF4, REL, SP1, RELB, IRF8, CEBPB, CDKN2A, STAT1, FOXO3, STAT4, CTNNB1, TP63, MED1, SRF, PPARA, SMARCB1, NR5A2, SMAD4, LEF1, CREM, FOXO1, SPIB, IKZF1, PDX1, FOXO4, ZBTB17, TP73, EZH2, PML, EP300, ETS2, NUPR1, IRF1, NR3C2, NFATC2, SPI1, TBX2, MYC, STAT5A, KMT2D, NR4A1, VAV2, CREBBP, RORC, HMGB1, PRKCB, CTCF, HDAC2, PARP1, NCOA3, AR, E2F1, NCOA1, EPAS1, JUNB, MITF, SMAD2, NOTCH1, HDAC1, STAT3, NFAT5, CCND1, AHR, NFKBIZ, CEBPD, HIF1A, STAT6, SMAD3, FOXL2, RELA, SREBF2, FOS, TSC22D3, ELF4, PPRC1, CREB1, HLX, MRTFB, GLI1, SMARCA4, ATF4, EGR2, NFYA, VDR, HMGA1, ELK1, GATA3, FOXM1, IRF3, ESR2, EGR1, TP53, IFI16, WT1, TCF7L2, APEX1, ATF2, MAFB, CEBPA, NFKBIA, NFKB2, BCL11B, YAP1, NFATC3, SMAD7, RUNX1, SREBF1, STAT5B, FOSL1

Column: elife-70207-supp6.xlsx-i_CHIKV_PolyIC_overlap-Upstream_Regulator
Genes (17): ID2, TAL1, JUN, NFKB1, PRDM1, STAT6, LIMD1, BCL6, KPNA2, ZBTB16, SS18, ID3, STAT1, VDR, STAT3, CEBPB, NFATC2
